Paper: PMC11354776
Gene lists read by software from the paper's tables and supplementary files (Rummagene). Names were converted to human gene symbols, whatever the organism studied; row order is not kept.

Column: ijms-25-09105.nxml-Table_1-Gene_Name; ijms-25-09105.nxml-Table_3-Gene
Genes (12): JAM2, PAFAH1B3, DPY19L2, CTNNB1, H2BC1, CADM1, MAK, CACNA1I, RPL10L, ADAM30, SPATA16, YBX2

Column: ijms-25-09105.nxml-Table_2-Gene
Genes (5): YBX2, CTNNB1, JAM2, ADAM30, PAFAH1B3
